Source: Rummagene, which extracts columns of genes from supplementary tables. Genes are given as human symbols even where the study used another organism, and not in the table's order.

Genes (30): ACE2 AGTR2 AKR1C4 AKR1D1 ANPEP ATP6AP2 CMA1 CPA3 CTSA CTSD CTSG CYP11A1 CYP11B1 CYP17A1 CYP21A2 DPP3 EGFR ENPEP GPER1 HSD11B1 IGF2R KLK1 LNPEP MAS1 MME NLN NR3C1 PREP RNPEP THOP1
Column: jcdd-06-00014.nxml--Gene_Symbol
Caption: binds to its specific membrane receptors and elicits cellular effects [2] (Figure 1 and **Table 1**)  Extended renin-angiotensin-aldosterone system componentsACE *ACE2AGT *AGTR1 *AGTR2ANPEPATP6AP2CMA1CPA3CTSACTSDCTSGDPP3EGFRENPEPIGF2RKLK1LNPEPMAS1MMENLNPREPREN *RNPEPTHOP1AKR1C4AKR1D1CYP11A1CYP11B1CYP11B2 *CYP17A1CYP21A2GPERHSD11B1HSD11B2 *NR3C1NR3C2 *

Paper: PMC6617132
